Gene lists read by software from the paper's tables and supplementary files (Rummagene). Names were converted to human gene symbols, whatever the organism studied; row order is not kept.

Genes (6): PTTG1 CD163 GAPDH PRKG1 MRC1 PRKG2
Column: 12672_2025_Article_2512.nxml-Table_2-Gene_name

Paper: PMC12069767
